Paper: PMC8369172
Gene lists read by software from the paper's tables and supplementary files (Rummagene). Names were converted to human gene symbols, whatever the organism studied; row order is not kept.

Column: DM2021-3566749.nxml--Symbol
Caption: target genes by -log10 (P value). Finally, the top five key genes were found (**Table 2**)  The most important top five genes were displayed through the ranking of 51 target genes by -log10 (P value)TMC4RPS6KA1CRIP1TRPM2PLEK2
Genes (5): CRIP1, PLEK2, RPS6KA1, TMC4, TRPM2
